Paper: PMC9822106 (part 134 of 178)
Source: Rummagene, which extracts columns of genes from supplementary tables. Genes are given as human symbols even where the study used another organism, and not in the table's order.

Column: pcbi.1010761.s009.xlsx-Epi_GEMs-V6028
Genes (36): CCL3, FOLR3, CARNS1, CTLA4, GZMH, CCN5, SEZ6, KLHL17, PI16, RAB24, ZNF441, MUCL1, SYT5, CHN2, HEPHL1, ZNF568, SCT, PDE2A, GPC3, OSM, SAMD3, AFF3, GIMAP7, GPR132, ADA2, PPIAL4G, C20orf204, PDK4, PTPRB, CLEC5A, S100A12, MXRA8, TLR6, KRT19, CNR2, ISLR

Column: pcbi.1010761.s009.xlsx-Epi_GEMs-V6029
Genes (32): CEACAM4, MASP1, MEI1, PDGFRL, CACNA1A, IL9R, TSPAN32, ZNF829, CD300E, TUBA1B, CCDC170, DTHD1, GPR65, FOXP3, SLAMF7, STK36, GAS7, ARAP3, ACKR1, LILRA1, KRT13, ZNF439, TRPM2, CTSS, ADAMTS9, RIPOR2, MXRA8, FCER1A, GRN, KLHL17, APLNR, GPR171

Column: pcbi.1010761.s009.xlsx-Epi_GEMs-V6030
Genes (31): MXRA8, L3MBTL4, LRCOL1, ZNF831, ZNF783, PRSS57, BACH2, PCDH1, ADAMTS4, DERL3, FCRLA, SNAI1, TLR4, COL12A1, SLC2A14, COLGALT2, SLC2A3, DOCK10, KLHL17, ERMN, MMP9, FCRL3, MASP1, RHOJ, SOBP, CSF3R, RAMP3, OSM, APLN, GPRASP1, FAM169A

Column: pcbi.1010761.s009.xlsx-Epi_GEMs-V6031
Genes (31): LY86, ZIK1, CXCL5, SEC31B, KIR2DL4, PDGFD, PTPRJ, QPCT, SLAMF6, HLX, THEMIS, DKK1, KCNJ8, GZMM, LRRN3, CPNE5, MXRA8, TMEM176B, ELAPOR1, SLC18A2, KLHL17, FFAR2, NAP1L2, AQP1, CDK5R1, NTRK1, IFI6, TMEM273, LGR6, CLDND2, TSPAN32

Column: pcbi.1010761.s009.xlsx-Epi_GEMs-V6032
Genes (37): KLHL17, MB, FGL2, MFAP5, C10orf95, JAK3, ACVRL1, SLA2, NIBAN3, SLX1A, PRH1, TIE1, LTF, TMEM176A, ALPL, SESN3, C19orf38, KCNK5, LY96, KLRB1, ABCB1, ACCS, KLK1, BICC1, MXRA8, PDLIM3, PLEKHO2, NCR1, JAM2, MS4A4A, PTGIS, LPL, HVCN1, NAP1L2, FCN1, IL26, CPA3

Column: pcbi.1010761.s009.xlsx-Epi_GEMs-V6033
Genes (36): ZNF671, SLC6A16, ST3GAL6, FCGR2B, CLDN14, DLEU7, SORT1, SBSN, GPX3, TLR4, PIP, CD8A, SHROOM4, IGSF22, CCR2, MAP9, ZC3H12D, ZNF287, MXRA8, ALOX5, TAFA2, B3GAT1, CAMK4, SPI1, CXCR6, IL21R, HSD11B1, ICOS, FCGR1A, PPIAL4G, ATP2A3, MS4A2, KLHL17, SNX22, GRAMD1B, COL3A1

Column: pcbi.1010761.s009.xlsx-Epi_GEMs-V6034
Genes (33): SERPINB13, IL17A, RGL4, LILRB2, NCAM1, MXRA8, RCAN2, FOXP3, HOXB2, GAPDH, ZNF528, PPM1M, EBF1, ZNF792, IL12RB2, CD163, ABCB1, VSIG4, THBS2, FCGR3A, CYYR1, KCNA3, GDPD1, LAPTM4A, KLHL17, RHBDD1, ZNF736, FBF1, CD8A, C5AR1, SH2D1B, IL36G, UBASH3B

Column: pcbi.1010761.s009.xlsx-Epi_GEMs-V6035
Genes (32): IL2RB, ANKRD44, USP51, SCEL, SMIM22, OSBPL7, MARCO, MXRA8, ALDH3B1, ECM2, KLRC2, ZNF525, AK5, KRT23, VAV1, CD1D, KDR, SH3BGRL2, CNN3, SPEF2, DOCK2, HARBI1, SERPINB7, TNFRSF11B, KLHL17, BFSP2, PLXNC1, ABTB3, KIR2DL3, TREM2, STXBP6, SNX20

Column: pcbi.1010761.s009.xlsx-Epi_GEMs-V6036
Genes (31): CARMIL2, APOBEC3H, SNED1, KCNE4, TF, NCR3, ITGB2, BLK, COL10A1, PROSER3, TAL1, CDH13, MXRA8, GBP5, TBX21, TRAPPC5, MPV17L, KLHL17, CABP4, BATF, KIF21B, ICA1, FSD1, GZMH, GSN, SLAMF9, GTSF1, GAB3, GRAMD1B, GDF10, GPR141

Column: pcbi.1010761.s009.xlsx-Epi_GEMs-V6037
Genes (35): MXRA8, THBD, SYT15, ATP1A3, IL33R, SIDT1, TMEM273, FPR3, TMIGD2, CD36, HTRA3, RFTN1, CD7, ZNF665, RUNX1T1, KYNU, CAPN3, NPIPB15, SLC7A7, TBX21, ZNF831, KLRC4, SHROOM4, KLHL17, TNNC2, DOCK2, PALM, CXCL6, HUS1B, TNFSF8, ZFPM1, AGAP6, SLITRK4, SLC11A1, ALDH5A1

Column: pcbi.1010761.s009.xlsx-Epi_GEMs-V6038
Genes (37): MXRA8, KIR2DL1, CST7, EDNRB, FILIP1, MCEMP1, KLHL17, NIBAN3, GPBAR1, LIMS2, KIR3DL2, GDPD1, CLEC7A, SOD3, IL33, SLAMF7, SLC16A13, ZNF880, MRGPRF, IPCEF1, ACSL6, PRELP, SARDH, NAP1L2, CHN2, RTN1, COQ10A, ATP1A3, TNIP3, MCOLN2, CD52, XCL2, ABTB3, RGS18, GPR84, LAIR2, LGALS2

Column: pcbi.1010761.s009.xlsx-Epi_GEMs-V6039
Genes (39): LIM2, ZNF808, HAMP, PPP1R14A, MXRA8, DLG4, UTS2, PSAP, GNG11, ZNF880, LRRN3, KLHL17, LRRC37A2, QPCT, CD1A, COL5A3, PTPRO, FCRL2, C12orf42, TMPRSS11B, MMP7, PADI2, SHISA2, AMY2B, GAPT, RGS4, GATA2, PARP15, SIT1, CST3, STAC3, AGAP9, EREG, SCIMP, TMEM86B, MS4A6A, MAP1A, SCN9A, CCL11

Column: pcbi.1010761.s009.xlsx-Epi_GEMs-V6040
Genes (34): CSF2RA, SLC43A1, TBX21, POLRMT, CAMK4, KLHL17, TRANK1, MXRA8, KCNG1, ZNF573, LRRC2, FAM78A, LDB2, RGS9, GPR162, IL2RA, SNAI3, MCEMP1, CXCL5, IL7R, KBTBD8, LRRC25, GAB2, XCL1, SPNS3, NLRP1, CST1, SIRPG, SPI1, MMP12, CLEC12A, FAM169A, RGS4, STX11

Column: pcbi.1010761.s009.xlsx-Epi_GEMs-V6041
Genes (37): PACSIN1, ZNF304, CD80, MS4A6A, SAP25, CCL21, KLHL17, ALDH2, SLX1A, FCRL3, RBP5, CDH5, ERP27, MXRA8, RAB33A, SLC6A14, NOSTRIN, ZNF100, RDH5, TAGAP, PDE6B, ADGRL2, BEND7, KLRC4, HAL, TESPA1, MMRN1, CIMIP2B, PYHIN1, CARNS1, VSTM1, TBKBP1, COL1A2, ZNF280B, ATP2A3, ZNF568, ADAMDEC1

Column: pcbi.1010761.s009.xlsx-Epi_GEMs-V6042
Genes (40): FGFBP3, KLHL17, ZNF441, PIEZO2, MXRA8, SIRPG, CD300LB, LYPD2, KLRC4, WDFY4, CPNE5, KLRF1, MLC1, ZNF540, TYMP, CCDC141, RND1, ANKRD55, TNNT3, CXorf65, PIK3R5, TMEM45A, FCER2, PTGS1, ANKS1B, SLN, THEMIS, CSF2, TMEM156, CTSW, VPREB3, NKG7, NCR1, CD40LG, GCNT4, OSBPL7, C12orf42, SFMBT2, ATP1A3, ACKR1

Column: pcbi.1010761.s009.xlsx-Epi_GEMs-V6043
Genes (32): PLA2G7, MSR1, CCR2, PLEKHB1, MYL1, ANKRD44, SMIM43, PAXIP1, PIK3R5, ACTG2, PNMA5, MXRA8, ARRB1, PRRT2, SULT1C4, FCRL3, GNG8, OTUD7A, CD93, KLHL17, MFAP5, CHIT1, SPTSSB, PLVAP, SCEL, ANKRD55, RHEX, RGS9, LRRN3, RNF125, BICC1, CLDN10

Column: pcbi.1010761.s009.xlsx-Epi_GEMs-V6044
Genes (32): SNAI3, FOXP3, KLHL17, FOLR2, HGF, TCF4, SOX18, GNG7, TEPSIN, NHLRC4, CLEC4E, DEFB4A, CAMK1, LMTK1, CD300E, GPAT3, CXCR2, SBSN, KYNU, TMEM200A, FPR2, PADI2, ZNF585B, GPR55, MASP1, MXRA8, KCNG1, EME2, MLC1, TTC16, PTPN22, IL18RAP

Column: pcbi.1010761.s009.xlsx-Epi_GEMs-V6045
Genes (39): HSPA1L, IPCEF1, SNED1, KIR2DL3, LIPT2, RNF130, AMZ1, FGR, PLAC9, ITK, ZNF844, MXRA8, LILRB1, HSD11B1, GPR18, CRABP1, CD8B, CD4, CR2, PROX1, NOD2, IKZF4, SCGB1A1, CDH5, KAT2B, CCR1, KRT23, MAL, IL17A, TMOD1, LILRA1, PLEK, NR4A3, VNN2, TLR8, CHIC1, FCER1G, KLHL17, H4C3

Column: pcbi.1010761.s009.xlsx-Epi_GEMs-V6046
Genes (34): IGSF22, ACE, TMEM176B, MXRA8, CAVIN3, SLC14A1, KLHL17, MBNL3, OTOA, ZNF726, DNHD1, GDPD1, MEF2C, CD3G, YPEL4, GPR18, DLG4, STK36, FAM25A, B3GAT1, SPRR2F, QPCT, NAP1L2, HAMP, LRRC2, CCDC152, ZNF583, MACC1, ASRGL1, ABI3, SLC16A11, FAM221A, POSTN, SCN1B

Column: pcbi.1010761.s009.xlsx-Epi_GEMs-V6047
Genes (36): PDK4, QTGAL, CLNK, RUNX1T1, CLIC5, KLHL17, PIK3CG, OLIG1, FGFBP2, NELL2, CD28, THY1, MXRA8, NCAM1, FAM110D, ARMH1, LILRA6, CR2, CD40LG, HAS1, RECK, MYO1F, SIRPG, RCAN2, PCOLCE2, CSF1R, ZNF570, SBSN, MS4A2, NMUR1, RAB37, TMEM156, CRCT1, APOBEC3H, MMP7, PRKCB

Column: pcbi.1010761.s009.xlsx-Epi_GEMs-V6048
Genes (32): NID1, PRKAR2B, PADI4, FPR2, CCDC170, NLRC3, CD28, NELL2, ZFYVE28, IRF5, MXRA8, GRAP2, TRAT1, CPNE8, LRRC17, SLITRK4, FAM184A, ABCD2, ZNF304, KLHL17, GDF10, BGN, RNF157, OTUD7A, SNAI3, DIAPH2, CD302, FAM110D, PPIAL4G, NCF2, CD22, EMB

Column: pcbi.1010761.s009.xlsx-Epi_GEMs-V6049
Genes (32): COL5A3, CDA, TGFBR3, ODAD3, ADAMDEC1, MXRA8, PRICKLE4, PLAGL1, LEF1, NID1, CD93, CHRNA1, NIBAN3, PGLYRP2, CTC1, CALHM6, SLA, ATP8A1, LDB2, CLEC4D, RELN, FASLG, THBS4, LUM, GRK5, OLFML2B, NLRC3, KLHL17, MILR1, PLTP, CLDN11, TOP2A

Column: pcbi.1010761.s009.xlsx-Epi_GEMs-V6050
Genes (34): SOWAHD, ZNF682, ZCCHC18, FTH1, HIGD1B, CD244, CCDC7, CXCR5, PMS1, AZGP1, CD300A, JAKMIP2, MYH11, UTF1, SPP1, SULT1A1, CD8A, MXRA8, KLHL17, GPBAR1, TMEM255B, CLEC4E, SERPINF1, PKHD1L1, ZNF665, SLAMF1, LASP1NB, PARP15, GNAO1, MYBL1, SPIB, PDGFD, AQP9, FAM169A

Column: pcbi.1010761.s009.xlsx-Epi_GEMs-V6051
Genes (35): HOXD9, ADAMTS10, CD247, LRP3, MMP25, PSAP, FLT4, KANK3, HSPA1L, RGS18, SPATA6, CDH13, PCDH1, SBSN, IL7R, CLEC4C, TMEM156, SELP, IL2, MXRA8, SYNE3, CD86, CD160, SOSTDC1, SH2D1A, NCAM1, HPGD, FFAR2, ZNF528, KLHL17, OSBPL7, RNF125, PRKACB, PTX3, SCML4

Column: pcbi.1010761.s009.xlsx-Epi_GEMs-V6052
Genes (39): RNASE7, TRIB3, CLEC4E, SIRPG, KBTBD11, SOX17, FMO5, TTN, ZNF256, CD19, FCRL6, LILRB2, WFDC1, CASS4, SLAMF6, SCIMP, CYYR1, NTNG2, IFI30, POSTN, MXRA8, KLHL17, PRF1, ENTPD1, ZNF440, GCSAM, FAM177B, TNNC2, FXYD7, DRC2, ZNF43, NCR3, SMPD3, CTSW, IL24, C2, ACVRL1, IGSF6, MYH11

Column: pcbi.1010761.s009.xlsx-Epi_GEMs-V6053
Genes (34): RENBP, COL19A1, AIF1, EMILIN1, HOXB4, AFAP1L2, TBX21, RIC3, MEI1, MXRA8, CCR1, KDR, S100A7, PTPRO, KLHL17, ZBTB16, GZMM, SPINK2, ZBTB32, RABL2A, PDZD4, S1PR1, CHST13, FXYD7, ADAMDEC1, SH2D1B, TPSB2, COL6A1, ALPL, SCGB3A1, SOX17, GRAP2, SCML4, C2CD4B

Column: pcbi.1010761.s009.xlsx-Epi_GEMs-V6054
Genes (39): S100A4, KLHL17, ADAMTS6, TSPAN32, AQP9, COL14A1, CCDC7, LTF, RANBP10, DNAAF1, HSPA2, HOXD8, PTPN22, MMP13, JAKMIP1, DPEP2, CD40LG, KLHL26, CCL23, HAL, FCRL3, TCP11L2, FSTL1, TRAT1, SCGB3A1, SIGLEC7, NICN1, VCAN, TIMP2, MXRA8, ALOX5, PIGR, HOXB2, KCNE1, PLCL2, UCHL1, ST8SIA4, MPEG1, FMOD

Column: pcbi.1010761.s009.xlsx-Epi_GEMs-V6055
Genes (39): PRRX1, GSPT2, ST6GALNAC3, AIF1, CD27, ABI3BP, SFMBT2, ADGRF1, SULT1B1, LIN37, PYHIN1, SCML4, HP, LAIR1, MXRA8, COL13A1, GHRL, FCRL1, TPSB2, NCOR2, COL8A1, CEP126, CST1, ZG16B, CEACAM4, CDH5, CCR2, BICC1, LYVE1, FBP1, THBS4, CRABP1, ITGAX, KLHL17, IGFLR1, SIDT1, AOC1, C12orf42, C5AR2

Column: pcbi.1010761.s009.xlsx-Epi_GEMs-V6056
Genes (35): CD6, DNASE1L3, TMIGD2, RARRES2, SLC16A10, C11orf21, ESM1, PRSS23, CLDN10, MAD2L1, TCN2, SLFN12L, SLC16A4, FCGR2B, FGFBP2, RNF157, PIP5K1B, NCAM1, ZAP70, S100A6, SMOC2, OSM, FXYD7, SERPINA1, MXRA8, ALDH5A1, ADGRE1, CCL17, CD300C, KLHL17, TRANK1, KLRC1, LAT2, DOCK2, KLK6

Column: pcbi.1010761.s009.xlsx-Epi_GEMs-V6057
Genes (38): KLHL17, VCAM1, SRGN, MARCO, COL11A1, TIMD4, LYZ, TFEC, BCAS1, PLA2G2A, CD4, ZNF682, ZMYM3, SLFN12L, RASSF4, ADGRE1, SMARCD3, VAV1, UTF1, PPP1R16B, CPLX1, CFP, ITGA4, IFITM3, NLRC4, COL13A1, GPR84, AP1S2, FOLR3, GPA33, SIRPG, CD209, MXRA8, TOX2, MEF2C, ITPRIPL1, LAX1, ZFP82

Column: pcbi.1010761.s009.xlsx-Epi_GEMs-V6058
Genes (31): PIEZO2, FAM3D, COL7A1, KLHL17, S100A4, PTX3, TMIGD2, B3GAT1, TFF3, PDE6G, ZNF773, KCNQ1, MATN3, SPI1, TBXAS1, PTPRN2, ZMYM3, IFNG, REM2, ZNF382, CD163, ITGB2, MFAP4, EMILIN1, FXYD7, ESR2, GHRL, GPR183, ZNF563, MXRA8, INSL3

Column: pcbi.1010761.s009.xlsx-Epi_GEMs-V6059
Genes (33): ZNF585B, LGALS3, KLHL17, MXRA8, WBP2NL, SPN, CCDC141, ENPEP, PLCL2, ZBTB39, GNAO1, MMP13, IL12RB1, LST1, IL1A, DPF3, TCN2, CES1, DGCR8, TXK, CCL3, FUT8, GRAP2, ZNF793, L1TD1, NFATC2, HDC, SLC27A2, TREM2, ABCB1, PAX5, SLC49A3, BICC1

Column: pcbi.1010761.s009.xlsx-Epi_GEMs-V6060
Genes (38): TTC16, ZNF234, DHRS9, IFNG, GTSF1, ZNF25, HGF, KLHL17, CR2, CD300E, IL18RAP, B3GAT1, C16orf54, CLDN14, SPRR2G, CA2, TPRG1, NNMT, KCNK12, NPIPB15, SLC24A4, TCF4, SLC16A10, ZNF683, NAP1L5, COL11A1, MMP12, PRAM1, CDKN3, SERPING1, HUS1B, ADAMTS6, ZNF624, MXRA8, ACTC1, ACKR4, AIF1, NEFL

Column: pcbi.1010761.s009.xlsx-Epi_GEMs-V6061
Genes (38): IPCEF1, ASPHD2, ZNF329, HP, NLRC3, SSTR3, TOX2, SCGB3A1, RASSF2, IL18RAP, DPF3, CCL20, CLNK, SCN9A, SP140, ZNF589, MXRA8, TIE1, CCDC136, CLDN10, FMO5, USP35, ADAM28, LIM2, SLAMF7, LGALS2, APLNR, MS4A7, ZNF429, KLHL17, CCL22, PTX3, ZBP1, CSTB, KLRC2, NCR1, AOC1, PMCH

Column: pcbi.1010761.s009.xlsx-Epi_GEMs-V6062
Genes (32): GPR183, CLEC4G, KLHL17, MXRA8, CEACAM21, UTS2, IL18RAP, COLGALT2, PTGS1, ZNF540, KCNK5, C3AR1, STXBP6, CA13, APOD, CD226, ADGRG3, TRANK1, SETD6, PDGFRB, FCRL2, L1TD1, FAXDC2, FPR2, TFPI2, FCRL6, NR4A3, RGL4, SH2D1B, CPA3, LRIG1, KIR2DL1

Column: pcbi.1010761.s009.xlsx-Epi_GEMs-V6063
Genes (35): COL8A1, ACTG2, CEACAM6, CD1A, ACTC1, TMOD1, MXRA8, PRDM8, KLHL17, ARRDC5, FTH1, CLDND2, ACE, PCDH17, CD33, LTF, AQP1, RAB30, SMIM43, SERPINB3, DPEP2, ZNF816, L1TD1, ZNF624, CDCA7, RGS18, TSPAN7, CD1D, LGALS9B, LYPD2, MARCKS, GHRL, AOAH, CYP4F22, HPGD

Column: pcbi.1010761.s009.xlsx-Epi_GEMs-V6064
Genes (37): CAMK4, MYL2, RAB39B, ESAM, KLHL17, PLB1, ZNF780B, ITK, TAL1, LCN2, CST3, RHOJ, CELA1, PADI4, GZMH, CTSG, TCIM, POMC, ARMC2, SERPING1, MXRA8, TMIGD2, ARHGEF9, LGALS2, TNFRSF9, CCRL2, KAT2B, MUCL1, IL12RB2, ZSCAN18, NCF2, LTA, FXYD7, PRKCQ, GNAO1, RGS1, SP140

Column: pcbi.1010761.s009.xlsx-Epi_GEMs-V6065
Genes (38): TKTL1, ARRDC5, LEPR, SP140, SMPD3, KLK11, KLK8, CDH11, SLC43A1, WARS1, MSMP, MXRA8, PIP4P2, PLA2G7, CD52, NCR3, ZNF134, PDZD4, MSR1, TESC, KLHL17, IFFO1, GSPT2, ACTG2, DRAXIN, SCT, ZBTB16, NLRC3, F2R, DERL3, COL10A1, EPB41L3, ZNF528, S100A11, LCE3D, LAX1, PAX5, FCER1G

Column: pcbi.1010761.s009.xlsx-Epi_GEMs-V6066
Genes (34): CR1, ZNF160, GPR162, FGR, OLR1, HOXD8, APOE, IL21R, HPGD, KIAA1958, KLHL17, MXRA8, MAN1C1, AGR3, ADAMTS5, IRF8, ENHO, GIMAP5, DPEP2, PEX6, FPR3, SYNE3, RAB39B, DERL3, PRDM8, HCK, ALDH3B1, TNFSF8, BTLA, PPIAL4G, CXCL6, CAMK4, KLRB1, CCR2

Column: pcbi.1010761.s009.xlsx-Epi_GEMs-V6067
Genes (40): ZNF831, KLHL17, ACVRL1, MEOX1, MXRA8, RGS4, MORN3, MS4A6A, PACSIN1, TOGARAM2, APCDD1, PLAUR, CYP27A1, PIEZO2, ITK, FBN2, SARDH, CIITA, ADPRH, SLC6A14, EDNRB, LIMS2, CD22, PCDH12, ARHGEF6, TRABD2A, IRAG2, SAT1, FIBIN, SDR42E2, MFAP4, TUBA1A, PROK2, MFAP5, P2RY13, PDGFRA, ZNF829, MS4A4A, GPX3, PPP2R2B

Column: pcbi.1010761.s009.xlsx-Epi_GEMs-V6068
Genes (34): TM4SF18, KLHL17, FASLG, CDAN1, MXRA8, TNF, CCR1, TPSB2, ZSCAN16, PTGER2, ELN, ARL17B, TMEM135, ENPP5, PROK2, GNGT2, ZSCAN18, GJA4, MS4A1, LIM2, ITGB2, LILRA5, KLRC4, PAX5, ARHGEF6, GUCY1A1, C1QTNF3, LAPTM4A, RRAGD, TLR4, COL5A2, SPN, RGS5, CD79A

Column: pcbi.1010761.s009.xlsx-Epi_GEMs-V6069
Genes (37): KLHL17, PCED1A, PMP22, ITK, ARL11, RNASE1, TCL1A, CD93, CD300C, CEBPB, PDE1B, SERPINB9, TBX21, GPR162, MXRA8, ADAMTS6, JAKMIP2, ENPP4, RGS18, MARCO, GPR146, MCAM, SOBP, LRRK2, MASP1, LILRB2, TAS2R4, ZNF683, SP140, DES, MEST, TMIGD2, TGFBI, CD3G, GPRASP1, ADHFE1, LCE3D

Column: pcbi.1010761.s009.xlsx-Epi_GEMs-V6070
Genes (35): LGALS2, DIPK2B, C16orf54, RCSD1, H4C16, GAB3, TYMS, ADGRG3, ZNF540, SMARCD3, KLHL17, MBNL3, MXRA8, COL5A3, SIGLEC10, SAT1, ANKRD55, CCRL2, ZNF251, ITGA1, GRAMD1B, PGLYRP2, SCGB1A1, SLC14A1, ZNF573, IGFL2, LILRB1, LTA, CPA3, CAVIN2, SPNS3, CNR2, MME, HP, NCR3

Column: pcbi.1010761.s009.xlsx-Epi_GEMs-V6071
Genes (38): ZNF275, TIGIT, PPBP, CCDC170, TESPA1, MAN2A2, MYBL1, CD226, TMPRSS11E, MXRA8, ZNF844, MLC1, ZNF778, JHY, FRMD3, ZIK1, PADI4, P2RX1, ADHFE1, GOLGA8Q, ZMAT1, LIMS2, PDZD4, CXCL17, SLAMF6, KLHL17, TNXB, AMIGO2, PEAR1, CCL18, VIM, GSTA1, CD247, COL19A1, TMPRSS2, UBASH3A, TMEM176A, GZMH

Column: pcbi.1010761.s009.xlsx-Epi_GEMs-V6072
Genes (35): PCOLCE2, ZNF169, HDAC9, COL8A1, CCDC3, GPR15LG, GDPD5, RELN, ZNF253, TDRD9, ENTPD1, E2F5, MYOM2, SPRR2B, APBB1, CD79A, NBPF20, WBP2NL, MXRA8, P2RY8, ZNF382, PAX5, KLHL17, SLC1A7, CTLA4, CPA5, SERP2, SLC25A30, APOA1, PLA2G7, CD226, NNMT, TYROBP, PTPN22, CHRNA1

Column: pcbi.1010761.s009.xlsx-Epi_GEMs-V6073
Genes (35): NTNG2, EMILIN1, LILRB4, KLHL6, CKM, ITK, CNTNAP3B, MBNL3, TMPRSS11B, CD19, UPK1B, FPR1, CTSG, AKAP12, LILRA6, SLN, HPGD, GIMAP5, MXRA8, KLHL17, MAPRE2, TNFSF8, FAM167B, ACKR4, ZNF626, JAML, PIP, ENPP2, SP140, PPP1R16B, PTPRO, SPN, KCNG1, ZNF568, ZNF80

Column: pcbi.1010761.s009.xlsx-Epi_GEMs-V6074
Genes (39): ZNF880, TAMALIN, TRPV2, KLHL17, SFRP1, CLDN11, ADAMDEC1, FILIP1L, CSF1R, ITGA9, KANK3, SIGLEC1, SLAIN1, NLRC3, PNMA5, ENPP4, MMP2, GOLGA8Q, BLK, CD248, MXRA8, ZNF304, SNCG, P2RX1, KRT4, DPEP2, LRRC15, NFE2, MPZ, GPR171, SLC24A4, P2RY8, CPA3, EPB41L3, FFAR2, RCSD1, PTX3, ESR2, GIMAP8

Column: pcbi.1010761.s009.xlsx-Epi_GEMs-V6075
Genes (37): USP6, PGLYRP2, LAIR2, KLHL17, MXRA8, ANKS1B, MYBL1, STEAP4, RLN2, C3AR1, PADI2, FAM184A, SH2D1B, FCRL3, DRC2, PID1, SCML4, KMO, PTCRA, ZSCAN12, PNMA5, CD1A, RNASE2, FBN1, NFE2, HDC, SCEL, GPR65, SYT5, CD248, SYP, ACRBP, ABCD2, VSIG4, COL5A1, PDE1B, TNIK

Column: pcbi.1010761.s009.xlsx-Epi_GEMs-V6076
Genes (38): TMEM204, HOXD9, PDE2A, MS4A1, ARL11, SPI1, TMEM244, TGFBR3L, DNAH1, ZFP82, SCML4, FCGR2B, RNASE2, ABCD2, PGLYRP2, PMCH, CYSRT1, TM6SF1, PRG4, SIGLEC1, CPA3, FMOD, IL36RN, MXRA8, KLHL17, ESR2, HRH2, CCDC152, EGLN3, CD209, KLHL6, DRAXIN, ZSCAN18, IL12RB1, SHD, IL10, PIGR, DBF4B

Column: pcbi.1010761.s009.xlsx-Epi_GEMs-V6077
Genes (40): MAGEE1, SLC25A42, SFRP1, CMKLR1, NFE2, CLDN5, MEI1, TNNC1, DPF3, SFRP4, NHLRC4, ZNF410, FGFBP2, AGAP2, RAB37, FGF4, EBF1, ADGRG5, FAM3D, RCSD1, IL36RN, BFSP2, TPSB2, COL10A1, LMOD3, RGS5, MXRA8, LEPR, FLT1, SLITRK4, PRKCB, PRR4, TMEM176A, SAMD3, PECAM1, DUOXA2, SETD6, ZNF347, SLC24A4, KLHL17

Column: pcbi.1010761.s009.xlsx-Epi_GEMs-V6078
Genes (35): GPRIN3, MXRA8, UBASH3A, FGFBP2, TMEM244, CD27, IFFO1, GIMAP6, BNC2, CLEC5A, RGS13, NAP1L3, GATD3, TXK, CD19, SLC46A3, MMP19, RASA3, ANKS1B, ASRGL1, LAIR2, KIR3DL2, ATP8B4, CAMK4, ADAMTS6, SLC16A10, ST6GALNAC3, RPA4, RCAN1, KLHL17, ETV1, ADAMTS9, PDE9A, RCSD1, MMP10

Column: pcbi.1010761.s009.xlsx-Epi_GEMs-V6079
Genes (36): GPRIN3, SHD, THBS2, KIR3DL1, TREM1, JAKMIP2, MXRA8, HDAC9, NTRK1, CATSPER1, PPP1R16B, SLAMF6, ADGRG5, LDB2, ZNF682, ZXDA, SOSTDC1, CST6, CARMIL2, MPP1, ARRDC5, AQP9, LILRA2, EMCN, FCGR1A, GNGT2, WFDC1, PHF7, GNG8, SPEF2, KLHL17, VIM, CD226, TIMP3, HVCN1, ECM2

Column: pcbi.1010761.s009.xlsx-Epi_GEMs-V6080
Genes (32): CALCRL, CLEC14A, KIF21B, DNAH1, JAKMIP1, CCL4L2, KLHL17, GRAP2, FGR, SLAMF1, TIMP2, CD2, GPR65, CSRP2, CSF1, ZNF540, LILRB4, SAMD3, SMIM43, MXRA8, ELF3, COL19A1, TMEM131L, SIT1, VAV1, PDZD4, RAB37, SLC16A7, PIP4P2, PLCB2, CTSW, LILRB3

Column: pcbi.1010761.s009.xlsx-Epi_GEMs-V6081
Genes (37): VNN1, TFPI, TNNC1, KLHL17, FCGR2B, CTSG, ACTA1, TTC16, SMAD9, BCL2L14, CTSK, MARCKS, ADPRH, VSIG4, CLEC4D, GIMAP5, MXRA8, ARHGAP19, ATP8B4, PNMA5, ANPEP, TIE1, WFDC2, MUCL1, ETV1, ENHO, LGR6, KLHL6, ZNF429, CD163, PREX1, CLEC14A, PDGFRA, CTLA4, C19orf38, ZNF571, TMEM244

Column: pcbi.1010761.s009.xlsx-Epi_GEMs-V6082
Genes (37): PEAR1, DPEP2, BDKRB2, LRRC15, ZNF528, SH2D1A, HAMP, ADCY7, GFI1, CCDC3, CTLA4, ZNF540, SARM1, COL11A1, FRS3, TCAP, HPGD, CCDC102B, SLC2A14, GZMM, KLHL17, SPARC, MXRA8, FILIP1, MMRN1, CD80, NCR1, TMPRSS2, SPNS3, ZBTB32, SEMA3A, NATD1, FCER1G, CLNK, SFRP4, MPEG1, CHST13

Column: pcbi.1010761.s009.xlsx-Epi_GEMs-V6083
Genes (34): HCK, P2RX5, ODAD3, KCNK12, NOD2, GZMK, DOCK2, KLHL17, ABCB1, STRADA, THBS2, STEAP4, GNAO1, GRAP2, TGFBI, GZMM, NFE2, RGL4, PTGIR, MRC1, SNTB1, GPR132, CXCL5, RNF157, PLA2G2A, LAIR1, PLCL1, RNF122, PDE3B, WNT2, ANGPT2, DIPK2B, MXRA8, XCL2

Column: pcbi.1010761.s009.xlsx-Epi_GEMs-V6084
Genes (32): GOLGA8Q, KLHL17, BTK, USP6, TM4SF18, ZNF844, MRC1, TMPRSS6, HDC, MXRA8, DUOX2, PLA2G2A, CCR6, ZNF701, TMEM229B, GNG8, ZCCHC18, RUBCNL, PKHD1L1, CCL11, ZNF829, GPR162, ZSCAN18, NCR1, ASRGL1, RTN1, CD4, ST8SIA1, GPR183, MYO7A, SEMA7A, FIBIN

Column: pcbi.1010761.s009.xlsx-Epi_GEMs-V6085
Genes (32): LDB2, ATG9B, CHN1, ZNF540, DIPK2B, CRTAM, NINL, GUCY1A1, ZNF410, BLK, NAP1L3, SULT1A3, PYHIN1, ARRB1, MPEG1, IL4I1, STEAP4, FHOD1, KLHL17, ITPRIPL1, MUC16, EPHB6, TMEM244, SERPINB4, VSTM1, CD4, MXRA8, ZNF431, NTRK1, SRGN, ZNF880, SLCO2A1

Column: pcbi.1010761.s009.xlsx-Epi_GEMs-V6086
Genes (36): ACE, GIPR, KLHL17, COMP, LY86, PCDH9, CH25H, PDE1B, CELA1, IKZF4, ZNF257, GGT1, CLEC14A, PPP1R3F, TFR2, MYL11, XCL2, NEFL, SPNS3, TMSB15B, HSD11B1, SLC16A10, CPA5, C1QTNF3, MXRA8, MAP9, PLA2G2A, RAMP1, FPR2, BTK, SNX20, PIGR, RETN, IGFL2, IL18RAP, CNR2

Column: pcbi.1010761.s009.xlsx-Epi_GEMs-V6087
Genes (35): COX4I2, CLCA4, CLIC5, EDN2, ZNF597, ENTPD1, HEPHL1, CHN2, KLRF1, SYNE1, SAT1, PARP15, SPNS2, SMAD9, RTN1, NCCRP1, P2RY10, KLHL17, TRIM59, KLK5, SLAMF9, SFMBT2, CKM, C12orf42, GABRP, CRACR2A, SCN1B, PAX5, SHD, SH2D1A, FOXP3, MXRA8, NNMT, FAM162B, FAP

Column: pcbi.1010761.s009.xlsx-Epi_GEMs-V6088
Genes (38): S100A4, DLC1, MASP1, PODXL, KYNU, SRGN, TM4SF18, ANKRD55, PATL2, FCGBP, TMEM244, PAGE2, PRDM8, TFPI2, FCAR, STATH, RNASE7, IL36G, SPMIP4, CEACAM5, CDH13, MMP11, MAGEE1, MYEF2, KLHL17, LIN7A, PCDH17, ENPEP, RGS13, RBP5, FXYD2, CLDN3, NCAM1, UPK1B, SOX18, MXRA8, MMP13, ZNF831

Column: pcbi.1010761.s009.xlsx-Epi_GEMs-V6089
Genes (34): HVCN1, OPRM1, SSTR3, IGFBP4, GABRP, UTS2, ANKRD55, RCAN2, GSPT2, ABCA4, MEI1, MMP12, SIRPG, ALOX5, BNC2, VPREB3, RNASE7, ZNF684, IFFO1, NR5A2, FAM3D, POSTN, CDH23, LTF, IVL, KLHL17, MYO7A, JAKMIP1, MXRA8, PDE3B, NCAM1, PCED1B, TNFSF12, KCNG1

Column: pcbi.1010761.s009.xlsx-Epi_GEMs-V6090
Genes (36): HDAC9, TOGARAM2, TMIGD2, CDH5, C11orf21, FCGR1A, SPI1, COLEC12, NCR3, MXRA8, OSCAR, ATP8A1, TYROBP, H4C16, PIGR, FCRL2, SAP25, MS4A6A, KLHL17, EBF1, SPRR2F, FBN1, ODAPH, SLC27A2, ZNF587B, PLB1, AKAP5, CTSG, CXCL9, P2RY13, TRAPPC5, CLCA4, DES, TFR2, ZNF816, ROBO4

Column: pcbi.1010761.s009.xlsx-Epi_GEMs-V6091
Genes (38): TMTC1, MYEF2, EGLN3, RNASE1, SPMIP4, ICOS, TCL1A, HDC, LY9, SDC2, SPTSSB, KMO, KCNE4, CLEC4C, NR4A3, CCRL2, SMIM5, MXRA8, FAM3D, VSIG1, TNFSF14, GLT1D1, WNT2, ZNF829, CCR4, ZNF345, FSD1, TMIGD2, TK1, XCL1, KLHL17, PLCL1, IL36RN, ZNF546, GDF11, ANKRD55, ZNF410, ATP1A3

Column: pcbi.1010761.s009.xlsx-Epi_GEMs-V6092
Genes (36): CD72, CFP, FAP, SELE, SCGB1A1, CTSZ, MFAP5, RIN3, SCML4, COL10A1, TESPA1, ZMAT1, ADGRE1, KLHL17, KCNQ1, LY9, SHISAL2A, MXRA8, ALOX5, INSL3, ZIK1, ZNF683, ZNF682, STK36, MAN1C1, DNAH1, IGSF6, SDR42E2, ADAMTS10, DBF4B, S1PR1, F2RL3, PRELP, PAEP, FCGR3A, P2RY10

Column: pcbi.1010761.s009.xlsx-Epi_GEMs-V6093
Genes (35): TNFRSF11B, B3GAT1, FMO5, CXCL9, CCR4, IL2, SGIP1, COLEC12, CTSW, QTGAL, COL5A2, MS4A7, KDR, ARMH1, MXRA8, TIGIT, ACRBP, HDAC9, CD33, ZNF736, IL33R, CCR6, TNS2, SLC27A2, IGSF6, HBA1, TMEM273, GAB3, IL12RB2, CCDC141, ALOX5, FAM177B, PRDX1, ROBO4, KLHL17

Column: pcbi.1010761.s009.xlsx-Epi_GEMs-V6094
Genes (34): LAMP5, HSPB8, ZHX2, ZNF699, DCN, KRT78, RNASE2, CXCR5, SPRR2E, CLIC5, SSTR3, LRRK2, IGSF22, SMPD3, KLHL17, OLFML3, RLN2, S1PR3, ITGB2, SCEL, LILRA5, FAM25A, MXRA8, IFFO1, CLDND2, GNG11, FOLR2, GPR132, VSTM1, BCAT1, ADAMTS9, ZBTB16, SLA2, CSF2RA

Column: pcbi.1010761.s009.xlsx-Epi_GEMs-V6095
Genes (36): PLXNC1, CD1C, CD2, ZNF736, SCGB3A1, MMP13, FIBIN, BRICD5, SCN3B, GBP5, KCNE3, TNF, CD163, STAP1, KLHL17, NPIPB15, GJB6, ANPEP, GSDMB, HCK, SPN, CCL7, CACNA2D4, FPR1, PTGDR, ZCCHC24, LST1, FOLR3, MXRA8, TPSAB1, FBLN5, HLX, EBF1, SLC27A2, H2AC8, ADAMDEC1

Column: pcbi.1010761.s009.xlsx-Epi_GEMs-V6096
Genes (35): SIGLEC5, POMC, AZGP1, NTNG2, NRL, FPR2, TIMP1, GPR55, SLC1A7, NHLRC4, COLEC12, CES1, TNFRSF11B, FOLR3, CCR5, IL18R1, ADM5, MAL, F8A3, KLHL17, ZNF683, MS4A2, SERPINA1, MAP4K2, LILRA6, SCN9A, MXRA8, TGFBR3L, CXCL12, FAIM2, FN1, TNFRSF13B, G0S2, MAP1A, ZNF256

Column: pcbi.1010761.s009.xlsx-Epi_GEMs-V6097
Genes (40): ABCB1, LYPD2, FAM117B, GRN, NBPF10, RGS9, IL9R, CLDND2, C12orf42, NCF4, MXRA8, CPA3, LAX1, TNFSF4, L3MBTL4, HOXD9, IL18RAP, SLC24A4, LAG3, ZNF304, NEXN, FN1, MYEF2, MBOAT1, ITK, ZNF525, ZNF816, PDGFD, CSF1R, KLHL17, SHISAL2A, NTRK1, COL5A2, IL26, P2RY14, CD244, FBF1, TMIGD2, COXFA4L3, PDGFB

Column: pcbi.1010761.s009.xlsx-Epi_GEMs-V6098
Genes (36): NBPF15, FTH1, SCML4, SLAMF6, FAM177B, MBOAT1, KCNK12, SEMA7A, ASGR2, SCN3B, ACSM3, MXRA8, APOBEC3H, AGAP9, WDFY4, MYB, WBP1, TIMD4, SIGLEC1, AOAH, KIR2DL1, LAIR2, KLHL17, ZNF2, NEFL, ZNF570, GPR162, PTCRA, DLC1, NR4A3, GAPT, ZNF566, THBS2, CLEC4A, CD34, ATP2A3

Column: pcbi.1010761.s009.xlsx-Epi_GEMs-V6099
Genes (38): OLR1, LRRN3, CNR2, PLXDC1, SAMSN1, CXCR6, CD177, LAPTM4A, PIP, FANCA, FGR, CTSD, CAVIN2, LILRB2, ARRB1, DUOXA2, DPEP2, SH3BGRL2, MMP1, CARNS1, STRADA, GPR27, ERMN, PACSIN1, C12orf60, SLC16A11, EPHA1, SERPINB13, RNF125, MXRA8, IPCEF1, IGSF6, GPR132, TNFSF15, HCK, TESPA1, ATP1A3, KLHL17

Column: pcbi.1010761.s009.xlsx-Epi_GEMs-V6100
Genes (29): ZBTB32, CD93, ZNF28, ZNF43, SRGN, ZNF134, MXRA8, SGIP1, LYVE1, TRIM66, KLHL17, ADGRG3, TFEC, ZNF347, FBP1, IQCN, SHISAL2A, FMO5, CLNK, GPR171, ARL17B, SIT1, ABCD2, SERP2, GAPDH, GRN, HP, PLCL2, NNMT

Column: pcbi.1010761.s009.xlsx-Epi_GEMs-V6101
Genes (32): TAL1, MME, RNASE6, PID1, DIPK2B, CD4, NMUR1, MXRA8, FDXACB1, CARMIL2, FAM221A, NPIPB15, SLC1A7, SCN1B, CD200, LIF, C5AR1, PI16, CD180, ODAPH, RNF125, ST6GAL1, SPINK2, ZXDA, PLA2G7, WFDC1, CEACAM5, KLHL17, COL3A1, SYT5, TMPRSS6, ADAMTS10

Column: pcbi.1010761.s009.xlsx-Epi_GEMs-V6102
Genes (34): CD3G, ZNF699, TCEANC, OTOA, CD40LG, MYO7A, KLHL17, DHRS9, ACKR1, ZNF793, TRIM46, SIGLEC7, LRRC2, SLC16A10, TUBB2B, ZNF708, TYROBP, CDH11, TMEM143, HLX, ZNF665, ASAH1, ERMN, KCNA3, EBLN2, FPR3, EREG, TSPAN2, FCGR1A, TNFRSF13B, MXRA8, ZEB2, ZNF417, GABRP

Column: pcbi.1010761.s009.xlsx-Epi_GEMs-V6103
Genes (39): MPEG1, NCKAP5L, ENHO, FOXO4, MXRA8, ZNF382, TPCN2, C3AR1, SCML4, CD33, RGS16, ASGR1, JAM2, BPIFB1, CD28, KLHL17, DOK3, ENPP2, SPNS3, THY1, ARL11, ABCD2, CDH11, SLA2, L3MBTL4, HAL, C19orf38, ZBTB10, GNG11, CCDC180, PDGFD, ZNF549, KCNK12, FAM78A, WBP2NL, CMTM2, CRTAM, ZNF624, LGALS2

Column: pcbi.1010761.s009.xlsx-Epi_GEMs-V6104
Genes (36): S100B, PID1, MUCL1, PRR5L, RGS13, POU2AF1, COLGALT2, KLHL17, MXRA8, GOLGA8Q, ADAP2, ALPL, MB, OLFML3, MS4A7, GNG7, INSL3, DUOX2, WFDC2, TOX, MARCO, MME, SIRPG, MAP1A, BIRC5, ATP8A1, NPIPB15, DGAT2, S100A11, TNFSF15, IRF8, UTS2, SLC16A6, HOXD9, LRRC15, KRT23

Column: pcbi.1010761.s009.xlsx-Epi_GEMs-V6105
Genes (37): CDH11, FRMD3, RPL3, WNT2, NFAM1, FBP1, ZFYVE28, GPR18, CCDC141, CABP4, KLHL17, FCRL2, PEAR1, CAPN3, PLPPR2, NTNG2, HOXD9, RADX, TNFSF8, TLR7, PDE6G, THBS2, OLFML3, MXRA8, SH2D1B, IL26, ADGRE1, MS4A2, TAL1, FAM78A, ZNF439, SLC6A14, PIK3AP1, ACTL8, CLEC12A, IL17RB, ANPEP

Column: pcbi.1010761.s009.xlsx-Epi_GEMs-V6106
Genes (37): MCEMP1, CCDC3, MXRA8, RGS4, ABCA4, LILRA4, GPRIN3, ZNF43, TNFRSF17, IL18RAP, ZNF320, AFF3, KCNQ1, PRH1, COL5A1, RNASE7, DUOX2, PDZD4, TUBB2B, KLHL17, TREM2, CLDN3, BRICD5, YPEL4, COX4I2, CCDC180, LRCOL1, RAB39B, SCGB1A1, FAM25A, LDB2, NCR1, SEZ6, COL4A2, SLC6A16, MAP2K6, CD40LG

Column: pcbi.1010761.s009.xlsx-Epi_GEMs-V6107
Genes (38): PITPNM2, TIMD4, ZNF160, SPRR2F, KLHL17, KLHDC1, RECK, IL2RA, PRSS23, PDCD1, DNAAF1, KLRG1, PLAAT2, UBASH3A, PIP, RNF157, DHRS9, PDE6G, FCER2, CD6, SFRP4, SLAMF6, GRAMD1B, CD244, COL8A1, ZNF345, IRF8, MXRA8, SPRR2E, MAML3, MSR1, ERMN, PILRA, GPR18, MYH11, CLEC4C, KCNK12, ERP27

Column: pcbi.1010761.s009.xlsx-Epi_GEMs-V6108
Genes (39): FAM184A, ADAM19, BACH2, ZNF671, PCED1B, CCRL2, MLC1, VCAN, ZCCHC18, DISC1, ITK, DRAXIN, NTNG2, ABTB3, CLEC14A, RCSD1, PDGFRL, ZNF568, MXRA8, CABP4, FGF4, ADPRH, TMEM100, MMP11, CAVIN1, KLHL17, KAT2B, GTSF1, CD300LB, DPP4, AMY2B, GHRL, CTSG, ZFP82, CD163, RELN, CXCR5, KCNE4, ACP6

Column: pcbi.1010761.s009.xlsx-Epi_GEMs-V6109
Genes (36): PI16, MLC1, PKHD1L1, MS4A2, PTBP2, ARRDC5, FGFBP2, FAXDC2, TNFRSF9, CALCRL, SIGLEC1, PRKAR2B, MASP1, PARD6A, ERP27, PRKCB, PECAM1, ZKSCAN3, FOXO4, CALML5, BRSK1, FLVCR2, CSF2, MXRA8, DTHD1, CAVIN2, MZB1, ANXA3, NRG1, MMP7, KLHL17, MYO7A, LIPT2, SNED1, PTGDR, MNDA

Column: pcbi.1010761.s009.xlsx-Epi_GEMs-V6110
Genes (34): BFSP2, OMD, MYB, UCN, MCEMP1, GPR18, TIPE2, TKTL1, MS4A2, MXRA8, CHIT1, MYEF2, MS4A6A, KLHL17, TOX, ZBTB32, LY9, PDE2A, KIAA1958, EDNRB, ZNF879, RHOU, FMO5, GAB3, RASA3, RGS4, C1QC, HP, LYPD2, TPSB2, JAKMIP2, DNAAF1, SYNGAP1, CCDC141

Column: pcbi.1010761.s009.xlsx-Epi_GEMs-V6111
Genes (35): C5AR2, CELA1, CXorf65, GBP5, MUCL1, NPIPB4, KRT5, SLC14A1, CTSW, MLC1, TNFSF4, TTC16, CHRNA1, WDFY4, GPR183, SRPX, NATD1, NNMT, BFSP2, IL21R, AOC1, WNT2, MXRA8, FSD1, SCGB3A1, GSDMB, C11orf21, KLHL17, PDE2A, DNASE1L3, CD24, BCKDHA, SIT1, ZNF582, KLHL15

Column: pcbi.1010761.s009.xlsx-Epi_GEMs-V6112
Genes (32): FILIP1, CPVL, SRPX, CDH6, PRKCB, SLAMF1, MYH11, CD209, MRPL38, GIMAP6, CD22, RTN1, MXRA8, ADGRG3, CD244, TLR4, S1PR3, ADGRE2, GPR27, KIF19, PIGR, SEMA7A, ZBP1, NCAM1, SBK1, CASS4, SCIMP, COLEC12, SLC43A1, KLHL17, MARCO, ATG9B

Column: pcbi.1010761.s009.xlsx-Epi_GEMs-V6113
Genes (36): CLEC14A, MESP1, ADGRG3, MGST1, DRC2, MXRA8, CD248, MEF2C, CFP, RCAN2, SPP1, PILRA, VCAN, PIK3CD, ZCCHC18, IL10, TFPI, CYBB, ZNF257, KLHL17, ELMO1, GIMAP5, ELF3, LIM2, CYGB, KLRC1, TIMP2, FILIP1, MPZ, CXCR2, CXCL5, HGF, SMPD3, OSGEPL1, PI16, MS4A1

Column: pcbi.1010761.s009.xlsx-Epi_GEMs-V6114
Genes (31): GHRL, FABP3, FLT4, RGS13, PDK4, NHLRC4, ATG9B, CD24, GGT1, IGLL5, RAMP3, MXRA8, RIN3, CCDC142, EBI3, KLHL6, VCAN, ACTR3B, DIO2, KRT75, BRSK1, RNASE2, RAB31, IL2, TMEM131L, KLHL17, RGS4, SPI1, ZNF382, CD28, CD163

Column: pcbi.1010761.s009.xlsx-Epi_GEMs-V6115
Genes (34): ZNF736, SHISA2, ABCB1, KLHL17, GLT1D1, RAB37, TASL, ITK, TNFRSF13B, LRRK2, MXRA8, TSPOAP1, RUNX1T1, KLK1, MMP12, P2RY10, SPARC, JAM2, CTSZ, GPA33, ZEB1, ST8SIA4, ACSL6, CCDC144A, CD300LF, XCL2, OTOA, IGFBP7, ADAM28, MRGPRF, CCN5, TESC, SLFN12L, CYYR1

Column: pcbi.1010761.s009.xlsx-Epi_GEMs-V6116
Genes (31): TET3, CPNE5, CD1E, ICOS, CD1D, RASA3, MATK, FCER2, GNGT2, JAM2, CLEC10A, LILRA1, MEOX1, LRRC17, ABCB1, AGR3, MXRA8, KLHL17, TLR10, CD28, TFR2, LYG2, TNFSF15, KRT1, FXYD2, KCNE4, CCR10, SCGB1A1, CARNS1, ZIK1, ACTG2

Column: pcbi.1010761.s009.xlsx-Epi_GEMs-V6117
Genes (34): GTF2H2C, CLDN10, CD163, CRACR2A, VSIG4, IL9R, MMP13, CDA, SIRPG, NPC2, CYBB, S1PR3, CCDC152, SYT11, SLC18A2, THBS2, IL18RAP, MXRA8, EBF1, LILRB2, CARNS1, NCAM1, ZNF624, RUNX1T1, LIMS2, MRC1, CD19, KLHL17, CFP, RIC3, LILRB1, ERP27, FCRL1, CLEC12A

Column: pcbi.1010761.s009.xlsx-Epi_GEMs-V6118
Genes (37): ENPP4, CARNS1, CD160, FXYD7, KRT78, TMEM255B, RNF125, SNED1, MFAP5, CTSD, ITGAX, TRIM46, ATP10A, CLIC5, IL2, PNMA5, KLHL17, TMEM170B, INO80B, SCN9A, TKTL1, CEACAM6, RNF157, STATH, IL18RAP, MXRA8, SPN, LILRB4, UBASH3A, ZNF563, TIPE2, PRKCB, ODAD3, HAMP, RGS18, DRC2, FGR

Column: pcbi.1010761.s009.xlsx-Epi_GEMs-V6119
Genes (33): LYVE1, IL33R, FCRL6, KLRG1, ATP8A1, CTSG, PRKCB, ENO3, KLHL17, IFI6, TAS2R4, NIBAN3, DEFB4A, KIR2DL1, GREM1, NAP1L3, TNFSF13B, KCNE1, VCAM1, TMPRSS6, PPIAL4G, CD27, FSD1, S100B, CHRNE, MXRA8, NCAM1, PTPRB, SGTB, ADAMTS6, ZNF80, AOC1, KLRC2
